Paper: PMC5837540
Gene lists read by software from the paper's tables and supplementary files (Rummagene). Names were converted to human gene symbols, whatever the organism studied; row order is not kept.

Column: ije-2017-03-0315-file004_dyx189.docx-3-Unnamed_3
Caption: 25 420 Asians in 13 studies from the Asian Genetic Epidemiology Network (AGEN) Consortium (**Supplementary Tables 1**)  Click here for additional data file
Genes (117): ABCA1 ABCA8 ABCB11 ABCG8 ABO AFF1 AKR1C8 ANGPTL4 ANXA9 APOB APOC1 ARL15 ATXN2 BNC2 BRCA2 BUD13 CAPN3 CELSR2 CETP CITED2 CMIP CMTM6 COBLL1 CPS1 CSNK1G3 CYP26A1 DAGLB DDX18 DHODH DLG4 DNAH11 DNAJC13 DOCK7 DOK7 DR1 EHBP1 ESR1 EVI5 FADS2 FAM13A FNBP4 FPR3 FRK FRMD5 FTO FUT2 GALNT2 GCKR GPAM GSK3B GSTM4 HMGCR HNF1A HNF4A HPN HPR ILRUN INHBC IRF2BP2 LDLR LIPC MACO1 MADD MAFB MAP3K19 MAPKAPK5 MCHR2 MET METTL25B MPP3 MTARC1 MTMR3 MYLIP MYRF NECTIN2 NYNRIN PABPC4 PCNX3 PDE3A PEPD PFAS PGS1 PIK3R1 PLEC PPP1R3B RBM6 REEP3 RIC8B RSPO3 SCARB1 SETD2 SLC22A1 SLC2A2 SLC39A8 SNTB1 SNX13 SPON1 SPTLC3 SPTY2D1 ST3GAL4 STAB1 SUGP1 TBL2 TCAP TIMD4 TNKS TOP1 TRPS1 TTC39B UBASH3B UBE2L3 UBE3B VEGFA VLDLR ZNF335 ZNF646 ZPR1
